Paper: PMC11962805
Source: Rummagene, which extracts columns of genes from supplementary tables. Genes are given as human symbols even where the study used another organism, and not in the table's order.

Column: jitc-13-4-s003.docx-6-gene_name
Genes (96): ADA2 ANLN ASF1B AURKA AURKB BATF3 BIRC5 BUB1B CCNA2 CCNB1 CCNB2 CDC20 CDC25A CDC45 CDC6 CDCA2 CDCA3 CDCA5 CDCA8 CDK1 CDT1 CEP55 CHEK1 CKAP2L CLSPN DSCC1 DTL E2F1 EPOP ESCO2 ESPL1 FANCI FEN1 FOXM1 GINS2 GTSE1 GZMB H2AX IL12RB2 KIF11 KIF14 KIF15 KIF18B KIF20A KIF23 KIF2C KIF4A KIFC1 KLF2 KPNA2 LY9 MCM10 MCM2 MCM4 MELK MYBL2 NCAPG NCAPG2 NCS1 NDC80 NME1 NUSAP1 ORC1 PCLAF PCNA PKMYT1 PLK1 POLQ PRC1 PRR11 RAD54L RRM2 RUMY4 SHCBP1 SKA1 SLC39A14 SPAG5 SPC25 SPON1 TICRR TK1 TNFRSF18 TOP2A TPX2 TRIB2 TRIP13 TROAP TUBB TYMS UBE2C UBE2S UBE2T UCK2 UHRF1 ZBED2 ZWINT
